Paper: PMC7933805
Source: Rummagene, which extracts columns of genes from supplementary tables. Genes are given as human symbols even where the study used another organism, and not in the table's order.

Column: main.nxml--Genes
Caption: AF fed ducks were significantly higher than the other 2 groups (P < 0.05, **Table 5**)  Effect of capsaicin on ovarian mRNA expression abundance of genes related to TRPV activation in the ovary of 64-wk-old laying ducks.1PFTRPV4CALB1ATP2A2Oral1ITPR1CaM
Genes (11): CDK1, CALB1, ATP2A2, CYP19A1, FOXL2, STAR, ITPR1, TRPV4, CALM3, CCNB2, FAS

Column: main.nxml--Item
Genes (5): CALM3, ITPR1, CALB1, ATP2A2, TRPV4
